Paper: PMC11493640
Source: Rummagene, which extracts columns of genes from supplementary tables. Genes are given as human symbols even where the study used another organism, and not in the table's order.

Column: fphar-15-1424683.nxml-TABLE_1-Gene
Genes (26): APOE, GNB3, SLCO1B1, AGT, ACE, CYP2C9, CYP2C19, CYP3A5, BDKRB2, ABCC9, KCNJ1, CACNA1C, VKORC1, CYP2D6, ADD1, CYP4F2, ABCB1, CES1, CYP3A4, PEAR1, MTHFR, AGTR1, ADRB1, PTGER3, PTGS1, NEDD4L
